Paper: PMC9343199
Gene lists read by software from the paper's tables and supplementary files (Rummagene). Names were converted to human gene symbols, whatever the organism studied; row order is not kept.

Column: 5893825.f1.docx-0-Protein
Caption: Figure S1 (SIA–S1G): comparative amino acid analysis of the IGFBP gene family (TGFBP1–IGFBP7) in Bos taurus, Bubalus bubalis, Capra hircus, and Ovis aries. Figure S2 (S2A–S2C): superimposed structures of the IGFBP6 protein (cattle vs buffalo, cattle vs goat, and cattle vs sheep). Figure S3 (S3A–S3G): NHR scan patterns of the IGFBP gene family (IGFBP1–IGFBP7). Table S1: GenBank accession numbers of all IGFBP genes for all study species. Table S2: mutational analysis of the IGFBP gene family (IGFBP1––IGFBP7) in cattle and buffalo. Table S3: transcription factor binding sites observed in cattle and buffalo  Click here for additional data file
Genes (7): IGFBP1 IGFBP2 IGFBP3 IGFBP4 IGFBP5 IGFBP6 IGFBP7

Column: 5893825.f1.docx-1-Specie; 5893825.f1.docx-1-Specie_1; 5893825.f1.docx-1-Mupro; 5893825.f1.docx-1-Provean; 5893825.f1.docx-1-I-Mutant; and 7 more
Genes (6): IGFBP1 IGFBP2 IGFBP3 IGFBP4 IGFBP5 IGFBP6
